Paper: PMC7053192
Gene lists read by software from the paper's tables and supplementary files (Rummagene). Names were converted to human gene symbols, whatever the organism studied; row order is not kept.

Column: thnov10p3118.nxml--Targeted_Genes
Caption: (Table **2**)  Summary of studies on disease treatment by allele-specific CRISPRRHOKRASEGFRBRAFTMC1APPTGFBICRYGCCOL7A1CALM2KRT12DNM2HTT
Genes (13): APP, BRAF, CALM2, COL7A1, CRYGC, DNM2, EGFR, HTT, KRAS, KRT12, RHO, TGFBI, TMC1
